Source: Rummagene, which extracts columns of genes from supplementary tables. Genes are given as human symbols even where the study used another organism, and not in the table's order.

Genes (8): C12orf57, C2, C3, C4A, C5, C6, C7, C9
Column: molecules-29-05912.nxml-Table_1-Unnamed_1

Paper: PMC11678408
